Paper: PMC9225241
Source: Rummagene, which extracts columns of genes from supplementary tables. Genes are given as human symbols even where the study used another organism, and not in the table's order.

Column: jfb-13-00068.nxml--Genes
Caption: Company, Mashhad, Iran. Furthermore, the primer sequences were designed by CLCwork and Oligo7 software (**Table 1**)  The sequence of the primers used to RT-PCR of genes related to osteogenic differentiation and inflammatory factorsCOL1A1ALPBGLAPSPP1SP7AML3GAPDHr-IL-6r-GAPDH
Genes (6): BGLAP COL1A1 GAPDH RUNX2 SP7 SPP1
